Paper: PMC8606188
Gene lists read by software from the paper's tables and supplementary files (Rummagene). Names were converted to human gene symbols, whatever the organism studied; row order is not kept.

Column: NIHMS1753635-supplement-2.xlsx-Human_SP_Gene_List-Gene_Name
Caption: 298, and 665 SP genes for stages I–III, IV–VI, VII–VIII, and IX–XII tubules, respectively (**Table S1**)
Genes (766): UBQLN3, SIRT1, SMKR1, TTC28, ROPN1L, CITED1, RAD50, MYL12B, NDUFA5, HSPA1L, EDF1, TAX1BP1, OTUB2, KNL1, SUPT16H, ASB17, DDX20, SMARCA2, TMSB4X, HDGFL1, SRSF11, PRDX5, EFCAB10, CFAP91, LRRC36, YBX1, RPS2, MNS1, ATP5IF1, TUBA3C, MT-CO3, KPNB1, CCDC136, MAPKAPK2, NUPR2, CCT6A, GOLGB1, TEX29, HORMAD1, ASRGL1, KIF5C, CFAP221, RPS12, DDX24, ZC3H13, CETN1, RPS16, DZIP1, PHIP, MEX3D, ROPN1B, SMIM10, RPL19, GDI2, MBD1, RBM39, IFI27L1, RPS8, DDX3Y, BBX, CCDC196, GLUL, ASH1L, GARIN3, AQP5, VWA3B, DCN, HNRNPUL2, H2AZ1, EIF5, NDRG3, GPBP1, FAU, COL1A2, SSB, CDC14A, ACSBG2, SH3GL3, MT-CYB, SPARCL1, PIH1D2, GCC2, RPS3, GRID2, CD99, RPL38, RNF139, TCEAL9, TJP1, ARLN, CDK5RAP2, NAP1L1, SSNA1, HMGB2, AKAP3, BEX3, KNSTRN, CCIN, HNRNPM, KIF2C, GGNBP2, MT-ND5, PFDN2, HSPA9, TEX35, TEX55, PDXK, WNK1, MYO6, RNASE1, BAG5, GKAP1, TRIM36, ATP5ME, NLRP1, MACF1, MRFAP1, KLHL10, DDX46, ZPBP2, TRIP11, CNN1, EZR, UBL5, ATP1A1, CCNY, PRDX6, TMEM147, SPACA7, RACK1, RPS23, FBXW7, MT-ND2, KAT6B, RNF141, LPP, ACTRT2, ATRX, SPATA7, TIMM8B, APOA1, SMARCD2, YWHAB, SOD1, HNRNPU, XRCC6, LYAR, BPIFA3, CLGN, EIF4A2, ESCO1, DEFB123, CRISP2, JMJD1C, ARID4B, DHCR24, RBM25, SON, YBX3, RPLP1, SRRM2, EID1, NPM1, PSMF1, PGK2, RPL23, TPPP2, PNISR, CKAP5, BAZ2A, PDHA2, PALLD, CXCL16, RPL27A, SPACA3, FAM81B, SMC4, FSCB, CST3, MT-ND3, UBE2N, HLA-A, XRN2, KIAA1210, TOP1, UBC, CAPZA3, ZC3H11D, PRND, PRM2, CHD4, MARK3, U2SURP, C16orf82, TSPYL2, GRHPR, GOLGA4, VAT1, KIF21A, B2M, MYLK, TAF15, SIRPD, ADAM2, SMCP, RETREG1, PNN, BPTF, RAB11A, RPL12, HEMGN, INPP1, IFT81, SH3RF2, RPL26, CALM3, MKRN1, RPL11, CEP290, RANGRF, ANKRD11, SRSF5, NKTR, ATF4, DYNC1H1, MS4A14, SETX, SMARCA1, ARIH2, KIF20B, USP25, ARGLU1, BOD1L2, PHF14, RNF114, IFT57, LCA5L, HSP90AA1, RPL5, PTN, FIP1L1, RB1CC1, CCDC88A, NDUFS5, DCAF1, RPS6, AKAP12, DEFB119, RPN2, HERC5, SLTM, SCAF11, METAP2, RPS5, IQCF3, AFG1L, TSKS, ACTL7A, CYLC2, RPL27, RPL8, COXFA4, RPL36, UACA, MAN1A2, DNAJC21, TPM3, DCUN1D1, RIF1, PPIG, MYL9, LELP1, TSACC, SPATA6, UBTD2, CCDC54, AKAP9, SF3B1, SERF2, ROPN1, FBXO39, TUBB4B, SAXO1, BEX1, ERICH2, CFAP276, TCERG1, CD59, UBL4B, NEMF, DNAJB1, PPP1R12A, FUS, PABPC1, TEX38, SLMAP, ZKSCAN1, BAZ1B, SMC3, SPATA6L, CEBPZ, CFAP97D1, FAM184A, GARIN1B, ACTRT3, TMCO2, PDIA3, PARP1, TPD52L3, TEX101, ATP6V1G1, DKKL1, HNRNPC, FSCN3, CCT6B, RPL30, PDCD5, MGA, HSPA2, C9orf43, KIF2B, PTTG1IP, GAPDH, SLC25A37, GPX4, PHF20, NUCKS1, NDUFB7, GOSR2, CMAS, RBP1, NRDC, MEX3C, IGFBP5, PSMD4, PTMA, CABS1, DDX42, COX7A2, TUBA1B, RPL37, ESF1, MAP4K4, TERF2IP, RDX, ACTL7B, SENP6, ITSN2, NIPBL, HMGN3, SRP14, CD63, KPNA2, ST6GALNAC2, TSBP1, MAP1B, AKAP4, CCDC62, CCDC179, SLC25A3, SPATA18, CIMIP6, GSG1, CCP110, MS4A6E, VIM, SETD2, CETN3, HNRNPA2B1, CALCOCO2, PRSS54, IQCF5, BTG3, HDAC2, BRD8, SPATA19, U2AF1, HSPA5, NACA, RMI2, CAMLG, SPEM2, FAM216A, SERPINA5, NDUFAF3, SPATA16, S100A6, COX6C, CCDC18, DNALI1, IQGAP2, VCF1, TSSK2, ZCCHC17, PDZD8, ATP5F1A, ACRV1, TIMP2, CLU, TCEAL2, RPL3, SPACA9, FAM187B, ADAD1, OAZ1, CPE, SEC62, MT-ND1, SPMIP5, EIF4G2, TNP1, DCAF4L1, SYNE2, EIF3A, CYP19A1, GTSF1L, HMGN5, ZMYND10, MATR3, HPRT1, SPATS1, MTDH, YY1, ACSM3, C4orf17, SESN3, HP1BP3, TUBA4A, ATP5F1E, GSTA1, PTGDS, FHAD1, FTH1, PROCA1, OCIAD1, RRBP1, PSIP1, HK1, C22orf23, POMP, DNAAF1, NASP, CALD1, HUWE1, ODF1, H2AJ, SPMIP9, TTC29, RPS19, NBPF1, GARIN4, PHF7, ADAM29, RALGPS2, PFKP, HOMEZ, ZFC3H1, C10orf120, CIRSR, FAM229B, ILF3, APP, PFDN6, SPACA1, RSF1, LDHB, WBP2NL, OAZ2, ANKIB1, FHL5, SPARC, LARP1B, MISFA, KMT2C, AGBL5, PRAME, LSAMP, SYCP3, ARHGAP28, ERP29, ANP32B, CREM, TMCO5A, SAMD4A, DDX25, ZFAND5, H1-7, TKTL2, CFDP1, MT-CO1, RPL18, CLTA, CCDC112, HNRNPDL, DZIP3, REST, PAF1, CD81, DST, RPL31, NUPR1, TMSB10, KIF5B, SPMIP4, SYCP1, MLF1, PCYT2, RPL13A, TKTL1, PARK7, INSL3, CFAP53, SPATA3, SAT1, BOD1L1, MYL6, ANKRD7, CABYR, CENPF, KIF3A, GALNTL5, SLC44A2, KIF9, PROK1, SKP1, TMEM190, CIMIP4, SOCS7, PSAP, AHCTF1, ZBBX, HOOK1, ANAPC11, YTHDC1, SPA17, CLDN11, NRXN1, DNAJA2, DNAJC5B, ABCF1, DSTN, PABPC3, EHD1, SPACDR, DNAJA4, HSP90AB1, DNAJA1, B4GALT1, BUD23, ADD3, ZC3H6, HDDC2, SPATA22, PIWIL1, SEC63, CNBP, HNRNPR, AKAP19, CXXC5, LPIN1, RPLP2, USP47, CCDC110, C10orf62, TCEAL4, ANKRD36C, SHCBP1L, RPS24, TM9SF3, PCBP2, LY6K, TEX44, MAPT, DDB1, SEC11A, PHF3, PTP4A2, BRWD1, COPRS, SGO2, RASSF8, CCSER2, HMGB4, TP53TG5, FATE1, ZNF711, MT-ND4, ACTG1, TSHZ2, GARIN6, KDM5B, RETREG3, CALM1, MT-ATP8, ALDH1A1, SELENOS, PRRC2C, PCM1, SCAPER, NUF2, ANKRD12, RPS18, GAPDHS, GNL2, C1R, SSR4, UQCRH, HNRNPD, CFAP210, SNAPC1, TMEM270, FBXW5, NUCLEOLIN, TSPAN16, CCDC146, RBM27, LUC7L3, HSPA4, TMF1, LGALS1, UBB, PLCZ1, HSPD1, TPR, TOMM7, DIAPH2, CCNI, PRXL2A, CAST, ZCWPW1, NEBL, PPDPF, FBXO11, SPATA17, DIAPH3, CFAP45, RPS21, HDGFL3, HSPH1, ALKBH7, SMARCA5, TXNDC2, RPL35A, WDR53, SUGP2, MAP4, SHOC2, NAP1L4, RPL34, SERPINF1, UBE2J1, TAGLN2, PDE1A, PPP2R2B, CCDC91, H2BC1, MT-ATP6, ACSL1, RFX4, TOP2A, CMTM2, MLLT10, IRGC, IZUMO4, SYCP2, LAPTM4A, CHCT1, CHMP2A, CCER1, STK31, RPL32, CNTRL, CCDC191, TES, NEFM, NPC2, C11orf58, UPF2, CALM2, C16orf78, HNRNPH3, RABGAP1L, TPT1, CARHSP1, TCEAL5, PEG10, RAB13, RPS27A, SFPQ, TSLIG3A, PSMD1, RANBP2, RPS14, ZNF638, SWI5, PEG3, BRDT, LDHC, RPS20, SSR2, CFL1, TMCO1, PRKAR1A, KTN1, DEK, MT-CO2, GLIPR1L2, CDKN3, ISG20L2, CDC42BPA, EIF5A2, SPINK2, PEBP1, DDX17, PLAAT3, H3-3B, DDX21, EIF5B, BDP1, HIP1, RPS4X, RNF151, AKAP1, CIRBP, HSP90B1, GLG1, TCP11, RNF133, ZNF428, RNF113B, HTATSF1, SBNO1, ODF2, WNK3, CBX3, CCDC47, NDUFA1, SVIP, GUK1, RBBP7, HLTF, ECPAS, C5orf58, YWHAE, RPS11, SLK, H4C3, SMC1B, FKBP2, ATP2B1, RPLP0, RHOA, IGFBP7, SLC2A14, UBE2Q1, ZC3H14, ENAH, DDX5, WDR87, CTSV, LARS1, GK2, PRM1, C11orf71, RSL1D1, H2AC1
